Paper: PMC8203498
Gene lists read by software from the paper's tables and supplementary files (Rummagene). Names were converted to human gene symbols, whatever the organism studied; row order is not kept.

Column: 41417_2020_Article_246.nxml--Protein_short_name
Caption: clonogenic function showed by vp17s may arise from their interaction with an alternate receptor(s) [1**2**]  Effect of NHL-a101 and NHL-a102 on expression and phosphorylation levels of intracellular signaling proteinsABL1CDK1CDK2CDK4CDK6CHEK1CHEK2EGFReIF-2AhMSH2JAK1MAPK 8NPMp53PTP-1BRAC1RAF1RbSTAT1
Genes (14): CDK6 CHEK2 CDK4 MSH2 RAF1 NPM1 CHEK1 CDK2 CDK1 JAK1 EGFR RAC1 ABL1 STAT1
